Source: Rummagene, which extracts columns of genes from supplementary tables. Genes are given as human symbols even where the study used another organism, and not in the table's order.

Genes (53): AKAP1 ATP6V0E1 BLVRA BRD4 CASP3 CBLB CIRBP CLIC1 COMMD8 DDX24 DRAM1 EIF3A ENTPD1 EVI2A FAM111A FAS FOXO1 GNAI3 GPATCH8 GPR65 HIPK2 HNRNPA1 HNRNPDL HSP90AB1 JAK2 KYNU LY96 MKNK2 MYC NAT1 NDC80 NOP56 NUCLEOLIN PPCDC PRDX6 QPCT S100A8 SAMSN1 SQOR SRRM2 SRSF4 SRSF5 TFAP4 THRAP3 TLR1 TNFAIP6 TNFSF10 TNPO2 TSPYL1 WBP11 ZBTB20 ZBTB43 ZHX2
Column: Table_8.xlsx-Sheet1-Gene
Caption: selected, resulting in a set of 53 genes: 25 upregulated and 28 down-regulated ( **Supplementary Table 8**)  53 Feature Selected Genes  Click here for additional data file

Genes (110): ABCA1 ADM ANKRD22 ANXA1 ANXA3 ARG1 ATP5F1C ATP5MJ BCL2A1 BIRC2 BMX BPGM C1GALT1C1 CAMP CARD16 CD58 CHMP5 CLEC12A CLEC4D CLIC1 CLK4 CNIH4 COMMD8 COQ2 COX7A2 COX7B CSTA DDX60 DEFA4 DOCK4 ENTPD1 EPSTI1 EVI2A FAM8A1 FAR1 FAS GIMAP2 GPR65 GSKIP HAT1 HERC5 HINT1 HMGB2 IFI27 IFI44 IFI44L IFIT1 IFIT3 IFIT5 ISG15 LPAR6 LRRK2 LY96 MARCHF1 MCEMP1 MICU2 MMP9 MS4A4A MTHFD2 MX1 MYL6 NABP1 NAMPT NAT1 NDUFB3 NFIL3 NMI OAS1 OAS3 OASL ORM1 PARP9 PDCD10 PLSCR1 PSMA6 RAP2C RIGI RPL22L1 RPL23 RPS24 RSAD2 RSL24D1 S100A12 S100A8 S100A9 S100P SAMD9 SAMD9L SAMSN1 SLC22A4 SLC35A1 SLC37A3 SLPI STK17B SUB1 TAX1BP1 TBK1 TMEM167A TMEM71 TNFAIP6 TNFSF10 TNFSF13B TXN TXNDC9 UQCRQ VBP1 VCPKMT VNN2 XK ZNF267
Column: Table_4.xlsx-Up-reg-gene
Caption: regulated and 45 down-regulated genes in the blood ( Supplementary Figures 3A, B and **Supplementary Table 4**)  Significantly Differentially Expressed Genes – Blood  Click here for additional data file

Genes (45): ABLIM1 ASCC2 ATP6V0C BACH2 BCL11B CCL5 CD247 CD8A EEIG1 ESYT1 ETS1 FAXDC2 FCMR GLG1 GNLY HNRNPL IL2RB IL7R JAK1 LBH LRRN3 MAP2K3 MYC NOG P2RY8 PABPC4 PDZK1IP1 POU2AF1 PPDPF PRAG1 PRF1 PVRIG RNF10 S1PR1 SMAP2 SMARCC2 SRRM1 TARP TRIM58 TUBB2A UBA52 UCP2 WNK1 ZBTB4 ZNF573
Column: Table_4.xlsx-Down-reg-gene

Genes (13): ATP6V0E1 CIRBP CLIC1 DRAM1 ENTPD1 HSP90AB1 KYNU LY96 NUCLEOLIN QPCT S100A8 TNFAIP6 TNFSF10
Column: fimmu-12-638066.nxml--Gene
Caption: Ly-96 and QC, are known to be normally secreted into blood, while Kynureninase ( **Table 1**)  Summary of 13 validated RA Score Panel genesFC (FDR adj. p-value)TNFAIP6S100A8DRAM1TNFSF10LY96QPCTKYNUENTPD1CLIC1ATP6V0E1NCLCIRBPHSP90AB1

Genes (786): ABCC10 ABCC4 ABHD3 ACOT7 ACP2 ACP5 ACSL5 ACTR2 ACTR3 ADA2 ADAM28 ADAMDEC1 ADAP2 ADAR ADCY7 ADGRE2 ADGRE5 AGA AHR AIF1 AIM2 AKR1A1 ALCAM ALG5 ALOX5 ANGPTL2 ANTKMT APLNR APOBEC3A APOBEC3B APOBEC3F APOBEC3G APOL1 APOL3 AQP9 ARAP2 ARF4 ARHGAP25 ARHGAP45 ARHGDIB ARHGEF18 ARHGEF3 ARL4C ARL6IP5 ARPC1B ARPC2 ARPC5 ASPM ASPN ATM ATOX1 ATP5MF ATP6AP1 ATP6V0B ATP6V0E1 ATP6V1A ATXN1 BANK1 BASP1 BCL11B BCL2A1 BHLHE41 BIN2 BIRC3 BLNK BLVRA BMAL2 BMP2K BST2 BTK BTN2A2 BTN3A1 BTN3A2 BTN3A3 C1GALT1 C1GALT1C1 C1QA C1QB C2 C3AR1 C5orf15 CA12 CAP1 CAPG CAPZB CASP1 CASP3 CBR3 CCL13 CCL18 CCL19 CCL5 CCN6 CCNB1 CCNB2 CCNC CCR1 CCR5 CCR7 CD14 CD180 CD19 CD2 CD247 CD27 CD300A CD37 CD38 CD3D CD3E CD4 CD44 CD47 CD48 CD52 CD53 CD58 CD68 CD69 CD74 CD79A CD79B CD86 CD8A CDC20 CDC25B CDC50A CDH11 CDK1 CDK5RAP3 CDKN3 CEMIP CENPM CEP55 CERK CFB CFP CHFR CHI3L2 CHN1 CHPF2 CHST11 CKLF CKS2 CLEC10A CLEC3B CLEC4A CLEC7A CLIC1 CLTC CMTM6 CNDP2 COL1A1 COL1A2 COL3A1 COL5A1 COL5A2 COL6A3 COMMD8 COPE CORO1A COTL1 CPVL CREBL2 CRLF3 CRYBG1 CSF1R CSF2RB CSK CST3 CST7 CSTA CSTB CTSC CTSH CTSK CTSL CTSO CTSS CTSW CTSZ CUTA CXCL1 CXCL10 CXCL11 CXCL13 CXCL6 CXCL9 CXCR4 CYBA CYBC1 CYFIP2 CYTIP DBP DCK DCP2 DDB2 DDOST DDX60 DENND1B DENND1C DENND2D DGKZ DHRS9 DLGAP5 DMXL2 DNMT1 DOCK10 DOCK2 DOCK4 DOK2 DPEP2 DPT DPYSL3 DRAM1 EAF2 ECM1 ECT2 EDEM1 EEIG1 EFHD2 EIF4E2 EMP3 ENTPD1 EPB41L3 ERAP2 ERP29 EVI2A EVI2B EVL EZH2 FAM111A FAM117A FAP FAS FASTKD1 FBP1 FCER1G FCGR2B FCGR3B FCHSD2 FCMR FCN1 FGR FKBP11 FKBP2 FLRT2 FLVCR2 FNBP1 FOLR2 FPR1 FPR3 FRMD4B FTH1 FUCA1 FUT8 FXYD5 FYB1 FZD2 GAA GALNT6 GAP43 GBP1 GBP2 GCA GCH1 GGH GIMAP4 GIMAP6 GJA1 GLB1 GLOD4 GMIP GNA15 GNAI2 GNLY GNPTAB GOLM1 GPI GPNMB GPR137B GPR171 GPR18 GPR65 GRB2 GREM1 GRN GSAP GSTK1 GSTO1 GUSB GZMA GZMB GZMH GZMK H2AZ1 HCK HCLS1 HEG1 HERPUD1 HEXB HK3 HLA-A HLA-B HLA-C HLA-DMA HLA-DMB HLA-DOB HLA-DPA1 HLA-DPB1 HLA-DQA1 HLA-DQB1 HLA-DQB2 HLA-DRA HLA-DRB1 HLA-F HLA-G HMMR HPS5 HPSE HSPA13 HYOU1 ICAM2 ICAM3 IDH1 IDO1 IFFO1 IFI27 IFI30 IFI35 IFI44 IFIH1 IFIT1 IFIT3 IGFLR1 IGLL1 IGSF6 IL10RA IL15 IL15RA IL21R IL2RB IL2RG IL32 IL7R IMPDH1 INPP5D INSIG2 IQGAP2 IRAG2 IRF1 IRF2 IRF7 IRF8 IRF9 ISG15 ISG20 ISLR ITGA4 ITGAL ITGAM ITGAX ITGB2 ITGB7 ITK ITM2C JAK2 JCHAIN KCNN4 KDELR2 KDELR3 KIAA0930 KIF11 KIF20A KLRB1 KMO KYNU LAIR1 LAMP2 LAMP3 LAMP5 LAP3 LAPTM5 LASP1 LAT LAT2 LAX1 LBR LCP1 LCP2 LEF1 LEPROTL1 LGALS1 LGALS2 LGALS3BP LGMN LHFPL2 LILRB1 LILRB2 LILRB4 LIPA LITAF LOXL1 LRRC15 LRRC8D LSM1 LST1 LTA4H LTB LTBP2 LXN LY6E LY86 LY96 LYN LYPLA1 LYZ M6PR MACROH2A1 MAD2L1 MAFB MAGED1 MAN2A1 MAN2B1 MANF MAP4K1 MAPK13 MARCHF1 MARCHF2 MARCKS MARCKSL1 MARCO MAST1 MCM2 MCM5 MCTP1 MCUB MCUR1 ME1 MELK MFSD1 MGAT1 MICAL2 MICALL2 MICB MIF MMP1 MMP13 MMP2 MMP3 MMP9 MNDA MOB1A MOXD1 MPV17 MRC2 MREG MS4A1 MS4A6A MSX2 MVP MX1 MXRA5 MYD88 MYDGF MYO1F MYO5A MYOF MZB1 MZT2A NAGA NAGK NAT1 NCF2 NCF4 NCKAP1L NCOA4 NDC80 NDP NECAP2 NFKBIE NIBAN1 NID2 NKG7 NLGN4X NME1 NMI NOD2 NPC1 NPC2 NPL NR1H3 NREP NTAN1 NUAK2 NUCB2 NUP210 NUSAP1 OAS1 OAS2 OAZ1 OLFML2B OPN3 ORMDL2 OSBPL3 OSTF1 P2RX5 P2RX7 P3H1 P4HA2 P4HB PAPSS1 PAPSS2 PARP12 PBK PCLAF PCNA PDIA3 PDIA4 PDIA5 PDIA6 PDXK PER3 PFN1 PGF PIK3CD PILRA PIM2 PLA2G2D PLAAT4 PLAC8 PLBD1 PLCG2 PLEK PLEKHB2 PLEKHO1 PLEKHO2 PLGRKT PLOD2 PLP2 PLTP PLXDC1 PLXNB2 PLXNC1 PLXND1 PNOC POSTN POU2AF1 PPIB PPIC PPP1CA PPP1R16B PPT1 PRDM1 PRDX4 PRF1 PRKACB PRKCB PRKD2 PRSS23 PSMB10 PSMB8 PSME1 PSTPIP1 PTDSS1 PTGES PTPN6 PTPN7 PTPRC PTPRCAP PTPRE PTPRO PVRIG PXDN PYCARD QPCT RAB27A RAB31 RAB32 RAB8A RABAC1 RAC2 RACGAP1 RAD51AP1 RARRES2 RASGRP1 RASSF2 RASSF4 RBM47 RBM4B RBX1 RCN3 RESF1 RFTN1 RFX5 RGL1 RGS1 RGS10 RGS19 RHBDF2 RHOF RHOG RHOH RMI1 RNASE6 RNASET2 RNF34 RNPEP RPA3 RPN1 RPN2 RPS6KA1 RRAS RRM2 RTN1 RTP4 RUBCNL RUNX3 S100A10 S100A11 S100A4 S100A8 S100A9 SAMSN1 SASH3 SCO2 SCPEP1 SDC1 SDC3 SEC13 SEC23B SEC61G SECTM1 SEL1L3 SELENOT SELL SEMA4D SEPTIN6 SERPINA1 SERPINE2 SFT2D2 SH3BGRL3 SHCBP1 SHTN1 SIGLEC1 SIL1 SKAP2 SLAMF1 SLAMF7 SLAMF8 SLC12A8 SLC15A3 SLC16A3 SLC16A6 SLC20A1 SLC2A6 SLC31A1 SLC31A2 SLC35B1 SLC38A6 SLC39A8 SLC46A3 SLC7A7 SMC4 SMPDL3A SNX10 SORL1 SP140 SPAG4 SPARC SPCS1 SPCS3 SPG21 SPP1 SQOR SRGN SRSF9 SSR1 SSR4 ST6GAL1 ST8SIA1 STAB1 STAT1 STEAP1 STEAP3 STK10 STK38 SULF1 SUSD6 SYK SYNGR2 TACC3 TALDO1 TAOK3 TAP1 TAPBP TAPBPL TBC1D9 TBCB TCF7 TCIRG1 TCN2 TDO2 TENT5C TES TFEC TGFBI THBS3 THEMIS2 THY1 TIGAR TIMP1 TLR1 TLR2 TLR3 TLR7 TLR8 TM9SF2 TMBIM4 TMED9 TMEM140 TMEM176A TMEM176B TMEM208 TMEM258 TMEM45A TMEM50A TMEM51 TMSB10 TNC TNFAIP6 TNFAIP8 TNFRSF14 TNFRSF17 TNFRSF1B TNFSF10 TNFSF11 TNFSF15 TNS3 TOP2A TOP6BL TOR3A TP53I3 TPD52 TPP1 TPPP3 TPST2 TPX2 TRAF3IP3 TRAM1 TRAT1 TREM1 TRIB2 TRIM14 TRIM21 TRIM22 TSPAN13 TUBA1A TUBA1B TUT7 TXNDC15 TXNDC9 TYMP TYMS TYROBP UBD UBE2J1 UBE2L6 UBE2Z UCP2 VAMP5 VAMP8 VAV1 VCAM1 VEGFC VKORC1 VPREB3 WARS1 WAS WDR11 WIPF1 WNT5A XBP1 YWHAH YWHAZ ZWINT
Column: Table_3.xlsx-Up-reg-gene
Caption: 789 up-and 600 down-regulated genes in the synovium ( Supplementary Figures 2A, B and **Supplementary Table 3**)  Significantly Differentially Expressed Genes – Synovium  Click here for additional data file

Genes (600): AASS ABCA5 ABCA8 ABLIM1 ABTB2 ACACB ACKR1 ACKR3 ACSL1 ACTA2 ACTN2 ADAMTS1 ADAMTS5 ADCY2 ADGRF5 ADGRG2 ADH1B ADH5 ADIPOQ ADIRF ADM ADRA2A AGT AGTR1 AKAP1 AKAP12 AKAP13 AKR1B1 AKR1B10 AKR1C1 AKR1C2 ALDH6A1 AMOTL2 AMPH ANGPT1 ANGPTL4 ANGPTL7 ANK2 ANK3 AOC3 AOX1 APOB APOD APOLD1 AR AREG ARHGAP29 ARHGAP6 ARID5B ARMCX1 ASPH ASS1 ATF3 ATP1A2 ATP9A AXL BAG3 BCL6 BHLHE40 BHMT2 BIN1 BMP2 BMP5 BMPR1A BRD2 BRD4 BTG2 BZW2 C1QTNF1 C6 C7 CALCRL CALD1 CAND2 CAP2 CASC3 CASQ2 CAV2 CAVIN1 CBLB CCDC47 CCDC59 CCDC86 CCN1 CCNB1IP1 CCNL1 CD36 CDC37L1 CDC42EP4 CDKN1A CDO1 CEBPB CEBPD CEBPZ CFD CFH CHD7 CHRDL1 CIDEC CIRBP CKMT2 CLIC5 CLIP1 CLK1 CLK4 CLSTN2 CLUL1 CNN1 CNN3 COLEC12 COPS2 COX7A1 CP CREB5 CRIM1 CRLF1 CRY1 CRYAB CSRP3 CTNNAL1 CUTC CXCL2 CYBRD1 CYP26B1 CYP4B1 CYP4F12 DAAM2 DCN DDR2 DDX21 DDX24 DDX3Y DDX50 DEPP1 DIAPH2 DIMT1 DLC1 DLG5 DNAJB1 DNAJB4 DNTTIP2 DUOX2 DUSP1 DYNLT3 EBF2 ECE1 ECHDC2 ECHDC3 EDNRB EFHD1 EFNB2 EGFR EGR1 EHBP1 EIF1 EIF1B EIF3A EIF3E EIF4A2 EIF4G1 EMP1 EMX2 ENO3 ENPP1 ENPP4 EPS8 EREG ESF1 ETS2 EYA4 F8 FABP4 FADS1 FAH FAM107A FAM110B FAM13A FBLN2 FERMT2 FGF13 FHL1 FHL5 FHOD3 FKBP5 FNBP1L FNDC4 FOS FOSB FOSL1 FOSL2 FOXC1 FOXO1 FOXO3 FXYD1 FYCO1 FZD10 FZD4 G0S2 GABARAPL1 GADD45A GADD45B GAS1 GBE1 GDF15 GHR GJA4 GPD1 GPD1L GPRASP1 GPRC5A GPX3 GRAMD1B GRB10 GRK5 GSN GSTM3 GTF2IRD1 GTPBP4 GULP1 GYPC H1-0 H2BC21 H3-3B HACD1 HAS1 HAS2 HBEGF HES1 HLF HNRNPA0 HNRNPA1 HOXA10 HPGDS HS3ST2 HSDL2 HSP90AA1 HSP90AB1 HSPA1A HSPA9 HSPB2 HSPB6 HSPB7 HSPB8 HTATSF1 ID2 ID4 IER2 IER3 IFRD1 IGFBP5 IGFBP6 IL1R1 IL33 IL6 IMPA2 INHBB INPP5A IRS1 IRS2 ISCA1 ITGA7 ITGBL1 JADE1 JAG1 JUN JUNB JUND KANK1 KANK2 KCNAB1 KCNK3 KHDRBS3 KIT KLF10 KLF2 KLF4 KLF9 KLHL21 KRR1 KTN1 LAMA2 LARP6 LDB3 LDLR LEP LGALSL LGR4 LIF LIFR LIMCH1 LMCD1 LMO3 LMOD1 LPAR1 LPL LRP1B LRRC2 LTBP4 LYVE1 MAB21L2 MAGI2 MAL MAN1A1 MAOA MAP1B MAP1LC3B MAP3K20 MAPK6 MARCHF1 MAT2A MCL1 MECOM METAP2 MFAP5 MID1IP1 MKNK2 MLF1 MMD MORC4 MPC1 MPDZ MRTFB MT1M MT1X MTHFD2 MTRR MTUS1 MXI1 MYBPC1 MYC MYF6 MYH1 MYH11 MYH2 MYH7 MYL3 MYL9 MYO5C MYOC MYOM1 MYOT MYOZ1 NAA15 NAP1L1 NAV2 NBEA NCKAP1 NDNF NDRG2 NDUFAF4 NEDD4 NEDD9 NET1 NFE2L1 NFIB NFIC NFIL3 NID1 NOP16 NOVA1 NPEPPS NPY1R NQO1 NR2F2 NR3C2 NR4A1 NR4A2 NR4A3 NRIP1 NTRK2 NUAK1 NUCLEOLIN OLFM1 OSBPL1A OSR2 P2RY14 PARD3 PCK1 PCNP PCOLCE2 PDE1A PDE2A PDGFD PDK4 PDLIM5 PEBP1 PELI1 PELI2 PER1 PEX5 PFKFB3 PFKM PFN2 PHC2 PHF20 PHKA1 PHLDA1 PHLPP1 PHYH PID1 PIGA PIK3R1 PIR PITX1 PLAAT3 PLEKHA1 PLIN1 PLIN2 PLN PLPP3 PLSCR4 PMP22 PNN PNPLA2 PNRC1 PPARG PPARGC1A PPL PPP1CB PPP1R15A PPP1R3C PRDX6 PRRG1 PUS7 PXDC1 RAB21 RAI2 RAMP2 RAN RBMS1 RBMS3 RBP4 RBPMS RCAN2 RECK RERGL RETREG1 REV3L RGCC RGS16 RGS5 RHOB RHOBTB3 RHOQ RNASE4 RND3 RNF11 RNF146 RPL13 RPL22 RRAD RRP15 RSL1D1 RYR3 S1PR1 SAP18 SASH1 SAV1 SCD SCML1 SDC4 SECISBP2L SEMA3E SEMA3G SERPINA3 SERPINA5 SF3B1 SFRP1 SGCA SGCE SGCG SH3BP5 SKP1 SLC16A7 SLC19A2 SLC25A36 SLC25A37 SLC38A2 SLC3A2 SLC6A8 SLC7A8 SLCO4A1 SLK SLPI SMAD3 SMPX SNAI1 SNED1 SNTA1 SOBP SOCS2 SOCS3 SORBS1 SORBS2 SOX17 SOX5 SOX9 SPARCL1 SPART SPEG SPOCK1 SPRY1 SPRY2 SPSB1 SPTBN1 SREK1 SRPX SRRM2 SRSF11 SRSF4 SRSF5 SRSF7 SSBP2 ST13 STAC STOM STON1 STXBP1 SUCLA2 SUN1 SVEP1 SVIL SYBU SYNPO2L TACC2 TAF7 TAGLN TBC1D8 TCEAL4 TCF7L1 TCF7L2 TCIM TFPI TGFBR2 TGFBR3 TGIF1 THBD TIMP3 TIMP4 TIPARP TJP1 TLN2 TM4SF1 TMEM100 TMEM135 TMEM38B TMEM47 TMOD1 TMX4 TNNC2 TNS2 TOB1 TOB2 TOX3 TPD52L1 TPM1 TPM2 TPSAB1 TRA2B TRAK2 TRDN TRHDE TRIB1 TRIP10 TSC22D1 TSKU TSPAN7 TSPAN8 TSPYL1 TTN TUBB2A TXNIP UAP1 UBA2 UBAP1 UGP2 USP47 UST VEGFA VGLL4 VLDLR WASF3 WDR43 WIF1 WNT11 YAP1 YBX3 YES1 ZBTB16 ZBTB20 ZC3H15 ZCCHC24 ZEB1 ZFAND5 ZFP36 ZFP36L1 ZFPM2 ZHX2 ZNF331 ZNF395
Column: Table_3.xlsx-Down-reg-gene

Genes (33): ABLIM1 BCL2A1 C1GALT1C1 CD58 CLIC1 COMMD8 CSTA DDX60 DOCK4 ENTPD1 EVI2A FAS GPR65 IFI27 IFI44 IFIT1 IFIT3 ISG15 LY96 MMP9 MX1 MYC NAT1 NMI OAS1 S100A8 S100A9 S1PR1 SAMSN1 TNFAIP6 TNFSF10 TUBB2A TXNDC9
Column: Table_7.xlsx-Sheet1-Gene
Caption: TXNDC9; and 4 down-regulated genes: S1PR1, TUBB2A, ABLIM1 and MYC ( Figure 2C and **Supplementary Table 7**)  33 Common DE Genes  Click here for additional data file

Paper: PMC8223752
